Paper: PMC8688863
Gene lists read by software from the paper's tables and supplementary files (Rummagene). Names were converted to human gene symbols, whatever the organism studied; row order is not kept.

Column: main.nxml--Enzyme
Caption: [4]. Different classes of HDACs, their function, and expression pattern are listed in the **Table 1**  Classification of HDACs based on their homology to yeast HDACsHDAC 1& 2HDAC3 & 8HDAC4HDAC5HDAC7HDAC9HDAC6HDAC10SIRT1-7HDAC11
Genes (7): HDAC10, HDAC11, HDAC4, HDAC5, HDAC6, HDAC7, HDAC9
